Paper: PMC11951030
Source: Rummagene, which extracts columns of genes from supplementary tables. Genes are given as human symbols even where the study used another organism, and not in the table's order.

Column: mmc3.xlsx-Gene_sets_Top_10_IPA_Pathways-2000-2025_QIAGEN_All_rights_reserved
Genes (715): ABCA2 ABCA4 ABCC1 ABCC2 ABCC4 ACIN1 ACTA1 ACTA2 ACTB ACTC1 ACTG1 ACTG2 ACTN1 ACTN2 ACTN3 ACTN4 ADSL ADSS1 ADSS2 AHR AKR1A1 AKR7A2 AKR7A3 AKT1 AKT2 AKT3 AMFR ANGPT1 ANGPT2 AOX1 APAF1 ARAF ARHGDIB ARHGEF6 ARNT ARRB2 ATF2 ATF4 ATF6 ATIC AZU1 BACH1 BAX BCL2 BCL2L1 BID BIRC2 BIRC3 BMP2 BRAF CALR CANX CASP10 CASP2 CASP3 CASP6 CASP7 CASP8 CASP9 CAT CBR1 CCND1 CCND2 CCND3 CCT7 CD82 CDC34 CDC42 CDC45 CDC6 CDC7 CDH1 CDK1 CDK10 CDK11A CDK11B CDK12 CDK13 CDK14 CDK15 CDK16 CDK17 CDK18 CDK19 CDK2 CDK20 CDK3 CDK4 CDK5 CDK6 CDK7 CDK8 CDK9 CDT1 CEBPA CEBPB CEBPD CEBPE CEBPG CEBPZ CFL1 CFL2 CFLAR CHEK2 CHUK CLPP CR2 CRADD CREB1 CREB3 CREB3L1 CREB3L2 CREB3L3 CREB3L4 CREB5 CREBBP CSTB CTNNB1 CUL3 CXCL1 CXCL8 CXCR1 CXCR2 CYBB CYC1 CYCS CYGB CYP1A1 CYP1A2 CYP2A13 CYP2A6 CYP2A7 CYP2B6 CYP2C18 CYP2C19 CYP2C8 CYP2C9 CYP2D6 CYP2E1 CYP2F1 CYP2J2 CYP2R1 CYP2S1 CYP2U1 CYP3A4 CYP3A43 CYP3A5 CYP3A7 CYP3A7-CYP3A51P CYP4A11 CYP4A22 CYP4Z1 DAXX DBF4 DDIT3 DEFA1 DFFA DFFB DIABLO DIRAS3 DNA2 DNAJA1 DNAJA2 DNAJA3 DNAJA4 DNAJB1 DNAJB11 DNAJB12 DNAJB13 DNAJB14 DNAJB2 DNAJB4 DNAJB5 DNAJB6 DNAJB7 DNAJB8 DNAJB9 DNAJC1 DNAJC10 DNAJC11 DNAJC12 DNAJC13 DNAJC14 DNAJC15 DNAJC16 DNAJC17 DNAJC18 DNAJC19 DNAJC21 DNAJC3 DNAJC4 DNAJC5 DNAJC5B DNAJC5G DNAJC6 DNAJC7 DNAJC8 DNAJC9 DOCK1 DSP EDEM1 EGFR EIF2A EIF2AK3 EIF4EBP1 ELP1 ENC1 EP300 EPHX1 ERAS ERN1 ERO1B ERP29 FADD FAS FASLG FBLIM1 FERMT2 FKBP5 FLNA FLNB FLNC FLT1 FLT4 FMO1 FN1 FNBP1 FOS FOSL1 FTH1 FTL GART GAS2 GCLC GCLM GMPS GNA11 GNA12 GNA13 GNA14 GNA15 GNAI1 GNAI2 GNAI3 GNAL GNAO1 GNAQ GNAS GNAT1 GNAT2 GNAZ GNB1 GNB1L GNB2 GNB3 GNB4 GNB5 GNG10 GNG11 GNG12 GNG13 GNG2 GNG3 GNG4 GNG5 GNG7 GPLD1 GPX2 GSK3A GSK3B GSR GSTA1 GSTA2 GSTA3 GSTA4 GSTA5 GSTK1 GSTM1 GSTM2 GSTM3 GSTM4 GSTM5 GSTO1 GSTO2 GSTP1 GSTT1 GSTT2 GSTZ1 HACD3 HBEGF HERPUD1 HIF1A HMOX1 HRAS HSP90AA1 HSP90AB1 HSP90B1 HSPA14 HSPA1A HSPA1B HSPA1L HSPA2 HSPA4 HSPA5 HSPA6 HSPA8 HSPA9 HSPB1 HSPB2 HSPB3 HSPB7 HSPB8 HSPH1 HTRA2 ICAM1 IKBKB IKBKE IKBKG IL10RB IL22 IL22RA1 IL22RA2 IL9 ILK ILKAP IMPDH1 IMPDH2 INSIG1 IQGAP1 IRAK1 IRAK2 IRAK3 IRAK4 IRS1 IRS2 IRS4 ITGAM ITGAV ITGAX ITGB1 ITGB2 ITGB3 ITGB4 ITGB5 ITGB6 ITGB7 ITGB8 JAK1 JUN JUNB JUND KDR KEAP1 KRAS KRT18 LASP1 LEF1 LIG1 LIMK1 LIMK2 LIMS1 LIMS2 LMNA MAF MAFF MAFG MAFK MAP2K1 MAP2K2 MAP2K3 MAP2K4 MAP2K5 MAP2K6 MAP2K7 MAP3K1 MAP3K10 MAP3K11 MAP3K12 MAP3K13 MAP3K14 MAP3K15 MAP3K2 MAP3K3 MAP3K4 MAP3K5 MAP3K6 MAP3K7 MAP3K8 MAP3K9 MAP4K4 MAPK1 MAPK10 MAPK11 MAPK12 MAPK13 MAPK14 MAPK3 MAPK7 MAPK8 MAPK9 MBTPS1 MBTPS2 MCM2 MCM3 MCM4 MCM5 MCM6 MCM7 MCM8 MCM9 MGST1 MGST2 MGST3 MMP2 MMP9 MPO MRAS MTOR MUC1 MYC MYH1 MYH10 MYH11 MYH13 MYH14 MYH2 MYH3 MYH4 MYH6 MYH7 MYH7B MYH8 MYH9 MYL1 MYL12B MYL2 MYL3 MYL4 MYL5 MYL6 MYL6B MYL7 MYL9 MYO10 MYO18A MYO18B MYO1A MYO1H MYO5C NACA NAIP NAPEPLD NCF1 NCF2 NCK2 NFE2L2 NFKB1 NFKB2 NFKBIA NFKBIB NFKBID NFKBIE NOS2 NOX1 NOX3 NOX4 NQO1 NQO2 NR1H2 NR1H3 NR1H4 NR1I2 NR1I3 NRAS OPN1SW ORC1 ORC2 ORC3 ORC4 ORC5 ORC6 OS9 P4HB PAICS PAK2 PARP1 PARP10 PARP11 PARP12 PARP14 PARP15 PARP16 PARP2 PARP3 PARP4 PARP6 PARP8 PARP9 PARVA PARVB PCNA PDGFC PDIA2 PDIA6 PDPK1 PFAS PGF PIK3C2A PIK3C2B PIK3C2G PIK3C3 PIK3CA PIK3CB PIK3CD PIK3CG PIK3R1 PIK3R2 PIK3R3 PIK3R4 PIK3R5 PIK3R6 PLCB2 PLD1 PLD2 PLD3 PLD4 PLD5 PLD6 PMF1 POLA1 POLA2 POLD1 POLE PPARA PPARG PPAT PPIB PPM1J PPM1L PPP1R12A PPP1R14B PPP1R15A PPP2CA PPP2CB PPP2R1A PPP2R1B PPP2R2A PPP2R2B PPP2R2C PPP2R2D PPP2R3A PPP2R3B PPP2R5A PPP2R5B PPP2R5C PPP2R5D PPP2R5E PRDX1 PRIM1 PRIM2 PRKCA PRKCB PRKCD PRKCE PRKCG PRKCH PRKCI PRKCQ PRKCZ PRKD1 PRKD3 PROK1 PTEN PTGS2 PTK2 PTK2B PTPA PXN RAB11FIP2 RAC1 RAC2 RAC3 RAF1 RALA RALB RAP1A RAP1B RAP2A RAP2B RASD1 RASD2 RBX1 REL RELA RELB RHOA RHOB RHOBTB1 RHOBTB2 RHOC RHOD RHOF RHOG RHOH RHOJ RHOQ RHOT1 RHOT2 RHOU RHOV RICTOR RIPK1 RND1 RND2 RND3 ROCK1 ROCK2 RPA1 RPA2 RPA3 RPA4 RPS6KA4 RPS6KA5 RPS6KB1 RRAS RRAS2 RSU1 RXRA SCAP SCARB1 SEL1L SLC35A2 SLC51A SLC51B SLC9C1 SLC9C2 SNAI1 SNAI2 SOCS3 SOD1 SOD2 SOD3 SPTAN1 SQSTM1 SRC SREBF1 SREBF2 STAT1 STAT3 STAT5A STAT5B STIP1 SYVN1 TANK TBK1 TEK TESK1 TGFB1I1 TIPARP TMSB4X TMSB4Y TNF TNFRSF10A TNFRSF10B TNFRSF1A TNFRSF1B TNFRSF21 TNFRSF25 TNFSF10 TNFSF12 TNFSF15 TNKS TNKS2 TOP2A TOP2B TRADD TRAF2 TRAF6 TXN TXNRD1 TYK2 UBB UBE2E3 UBE2K UBXN4 UGT1A1 UGT1A10 UGT1A3 UGT1A4 UGT1A5 UGT1A6 UGT1A7 UGT1A8 UGT1A9 UGT2A1 UGT2B10 UGT2B11 UGT2B15 UGT2B17 UGT2B28 UGT2B4 UGT2B7 UGT8 USP14 VASP VCAM1 VCL VCP VEGFA VEGFB VEGFC VEGFD VIM XBP1 XIAP
